Paper: PMC10949426
Gene lists read by software from the paper's tables and supplementary files (Rummagene). Names were converted to human gene symbols, whatever the organism studied; row order is not kept.

Column: jvi.01751-23-s0001.docx-0-Gene_symbol
Genes (26): ACACA ACLY AKR1C8 ASNS CANX DHFR DTX3L EEF1A1 EIF2AK2 EIF4A3 H2BC21 LGALS3 LGALS9 MACROH2A1 MCM3 PCBP2 PFKL PKM PTPN1 RACK1 SMOC1 TRIM25 UBA7 VDAC1 YWHAB ZFP36L1
